Gene lists read by software from the paper's tables and supplementary files (Rummagene). Names were converted to human gene symbols, whatever the organism studied; row order is not kept.

Genes (11): CHEK2 TP53BP1 MDC1 H2AX JMJD1C XRCC5 NBN BARD1 RAD50 UBE2N UBE2V2
Column: 13062_2022_331_MOESM16_ESM.docx-0-Hub_genes_from_Online_tools
Caption: least four datasets. These proteins might be promising interacting proteins of RNF8 (Additional file **16**)  Additional file 16. Table S2. Hub genes list identified from online tools and LC-MS-based identification

Genes (11): RPSA YWHAZ EEF1A1 ARG1 TUBB CALML3 EEF1G UBC RPLP0 ATP5F1A JUP
Column: 13062_2022_331_MOESM16_ESM.docx-0-Hub_genes_from_identification

Genes (30): KRT5 DCD YBX1 HRNR DDX47 MDN1 RPL29 EWSR1 KRT10 KRT14 LTF HNRNPU EIF2S2 KRT9 MAP1B LRPPRC KRT2 OLA1 KRT16 RPS9 KRT6A RFC5 JCHAIN TXN RBBP4 EEF1G GTF2H3 LYZ H1-2 ALB
Column: 13062_2022_331_MOESM15_ESM.docx-0-KRT1
Caption: 551 proteins in the anti-RNF8 group were acquired via LC–MS (Fig. 2A, Additional file **15**)  Additional file 15. Table S1. 218 proteins identified by intersection of two dataset

Genes (30): LDHA H4C1 PABPC1 HSPA5 DSC1 ANXA2 FLG DSP SPTAN1 CALML3 CTSB AP2A1 MAP4 CALML5 HSPA1A LMNA HSPB1 CSTA SPTBN1 KRT77 EIF5B CLTC SERBP1 GAPDH KRT80 CCT5 HSPA8 RUVBL2 DDOST SF3B3
Column: 13062_2022_331_MOESM15_ESM.docx-0-FUS
Caption: 551 proteins in the anti-RNF8 group were acquired via LC–MS (Fig. 2A, Additional file **15**)  Additional file 15. Table S1. 218 proteins identified by intersection of two dataset

Genes (30): KPRP SF3B1 DSG1 ATP5F1B RPL22 DDB1 NUCLEOLIN LGALS7 PARP1 CAPRIN1 LCN1 PHB1 A2ML1 KRT3 HSPA4 TPM1 ACTL6A TGM3 PSMA7 KRT17 JUP FLG2 KRT6B RBM25 ANXA5 UBC HSPA9 S100A8 TRIM21 ABCF1
Column: 13062_2022_331_MOESM15_ESM.docx-0-PBRM1
Caption: 551 proteins in the anti-RNF8 group were acquired via LC–MS (Fig. 2A, Additional file **15**)  Additional file 15. Table S1. 218 proteins identified by intersection of two dataset

Genes (30): ACTB ASAH1 CPA4 THOC1 EIF2S3 TGM1 MARCKS EEF1A1 EIF6 RPS3 NPM1 STRAP TUBB4B NDUFS3 SBSN SFPQ NFXL1 SERPINB12 PSMB4 APOD EEF1D DAP3 HADHB H3-3B RFC4 VPS35 EIF3I PKP1 PRDX2 AHSG
Column: 13062_2022_331_MOESM15_ESM.docx-0-KRT78
Caption: 551 proteins in the anti-RNF8 group were acquired via LC–MS (Fig. 2A, Additional file **15**)  Additional file 15. Table S1. 218 proteins identified by intersection of two dataset

Genes (30): EBNA1BP2 P4HB HSP90AA1 DNAJB11 TIMM50 EIF2S1 RFC3 ARG1 LANCL1 RPL7 PKM HNRNPK PRDX1 RPLP0 TUBA1B AZGP1 G3BP1 YWHAZ CASP12 BUB3 AP2B1 HNRNPD HSP90B1 RPS3A PCBP1 ANXA1 NACA PCBP2 EEF2 QPCTL
Column: 13062_2022_331_MOESM15_ESM.docx-0-ALDOA
Caption: 551 proteins in the anti-RNF8 group were acquired via LC–MS (Fig. 2A, Additional file **15**)  Additional file 15. Table S1. 218 proteins identified by intersection of two dataset

Genes (30): ENO1 WDR5 TUBA1A WDR82 DNAJC9 CKAP4 S100A9 FABP5 PBDC1 CAPZA1 HBA1 ATP5F1A PYCR2 YWHAE TPI1 SFN PSMA6 ANXA4 ATP5F1C FBL CDK1 THOC6 EEF1B2 CASP14 PPP1CB GGCT LDHB PRPS1 AIMP1 CTSD
Column: 13062_2022_331_MOESM15_ESM.docx-0-PCNA
Caption: 551 proteins in the anti-RNF8 group were acquired via LC–MS (Fig. 2A, Additional file **15**)  Additional file 15. Table S1. 218 proteins identified by intersection of two dataset

Genes (29): CTRL EIF4A2 PHB2 MTDH LCN2 GNB1 RPL19 DIMT1 VDAC1 SERPINB3 RPSA CAT PSMA5 FRG1 S100A7 CLTA SLC25A3 RACK1 MDH2 TUBB LRRC59 EIF3L POLDIP2 SSR1 HBB PSMB1 GSTP1 ACTN1 RPS4X
Column: 13062_2022_331_MOESM15_ESM.docx-0-YWHAQ
Caption: 551 proteins in the anti-RNF8 group were acquired via LC–MS (Fig. 2A, Additional file **15**)  Additional file 15. Table S1. 218 proteins identified by intersection of two dataset

Genes (20): ATM ACD SMC1A SMC3 MDC1 EXOSC2 CHEK2 TP53BP1 ABRAXAS1 UBE2E1 NBN UBE2E2 UIMC1 H2AX RBM26 JMJD1C UBE2E3 RAD50 XRCC5 DCLRE1C
Column: 13062_2022_331_MOESM12_ESM.csv--Genemania
Caption: Additional file 12. Supplementary information_2: All targets identified by databases and LC-MS

Genes (85): PAXIP1 UBE2V2 TWIST1 H2BC26 H2BC12 UIMC1 VRK1 RIF1 BABAM1 SUMO1 H2AC1 SEPTIN3 ABRAXAS1 H2BC21 TPR ACD ERCC1 H2AX BARD1 H2AC7 BCL10 FOXM1 JMJD1C CEP170 BABAM2 ANKS1A NBN H2AC11 MRE11 UBE2V1 H2AC20 H2BC12L BRCC3 TP53BP1 H2AC6 NEURL4 POLD4 USP16 YEATS4 TPGS1 NSD2 H2BC14 HERC2 H2BC3 TPP1 RNF126 H2BC1 CHEK2 UBE2N MDC1 KDM4B H3-4 ERCC4 WRAP53 TMEM79 H2BC10 SUMO3 H2AC18 H2AC4 CHFR KAT5 H2BC9 RAD50 H2BC11 XRCC5 SEPTIN8 H2BC5 BLM XRCC6 DCLRE1C SUMO2 H2BC17 H2AC25 RNF168 ATM PIAS4 H2BC15 PPP5C KTN1 H2AC21 KDM4A H2BC13 BRCA1 ORC2 UBE2S
Column: 13062_2022_331_MOESM12_ESM.csv--InBio_Discover
Caption: Additional file 12. Supplementary information_2: All targets identified by databases and LC-MS

Genes (102): JMJD1C CALCOCO1 UBC WASL BCL10 RBFOX2 EPN2 ZNF346 PICK1 TNIP1 PRKDC MDC1 KDM4A DNTTIP2 CHD4 MDM2 HOMEZ YEATS4 PCNA PGRMC2 TOMM20L MAGED1 CCDC50 CATSPERT BARD1 IKBKB FAM9B EXOSC2 RAD50 GPRASP2 STX11 DNM2 MAD1L1 SH3GL3 CLK2 WRAP53 UBE2E2 TRIM25 RPSA KRTAP9-8 RYBP UBE2D3 NBN PCYT1A TP53BP1 AMOTL2 KRTAP10-8 UBE2W KRTAP9-2 VRK1 HERC2 BLM H2AC20 PSMB1 UBE2E3 SCN3B SUMO3 NONO MAPK1 CEP44 EPN3 KRTAP10-1 CHEK2 DYRK2 UBE2S UBE2D1 MYC TRIM29 UBE2D2 ZBTB10 PIWIL1 UBE2E1 RNF126 CEP85 H2BC3 H2AX CCDC14 TMEM79 UBE2V2 MRE11 FSD2 XRCC5 KIF24 FOXM1 RXRA TNF VCP CCDC85B CLK3 MGMT POLD4 TNFRSF1A TWIST1 USP16 UBE2N LMO4 H3-3B PNMA2 SUMO2 CHUK H2BC21 ZNF496
Column: 13062_2022_331_MOESM12_ESM.csv--BioGRID
Caption: Additional file 12. Supplementary information_2: All targets identified by databases and LC-MS

Genes (60): WASL MDM2 UBE2S BARD1 BLM CLK3 CEP44 CHEK2 MGMT TNIP1 FOXM1 XRCC5 FAM9B RAD50 CEP85 EPN3 ERCC4 RXRA RYBP PNMA2 LMO4 PRPF19 TPR KDM4A PICK1 ERCC1 PCNA MYC CATSPERT BCL10 SUMO3 SUMO2 GPRASP2 CLK2 TNF MDC1 SCN3B IKBKB KANK2 KIF24 UBE2N VRK1 ORC2 MRE11 UBC UBE2W FSD2 DYRK2 CHUK EPN2 STX11 DNM2 WRAP53 NONO CHD4 HERC2 H2AX HOMEZ PRKDC NBN
Column: 13062_2022_331_MOESM12_ESM.csv--HitPredict
Caption: Additional file 12. Supplementary information_2: All targets identified by databases and LC-MS

Genes (9): UBE2V2 H2AX UBE2N RNF168 TP53BP1 UIMC1 MDC1 BARD1 BRCA1
Column: 13062_2022_331_MOESM12_ESM.csv--STRING
Caption: Additional file 12. Supplementary information_2: All targets identified by databases and LC-MS

Genes (217): RPLP0 EIF4A2 HNRNPU HSPA4 CCT5 RPL29 SERBP1 WDR5 KRT80 ACTB LDHA APOD EEF1A1 PPP1CB EIF2S1 YWHAZ YBX1 ALB PSMB1 PARP1 ASAH1 DIMT1 MAP4 KRT9 RNF8 THOC1 RBBP4 DDOST LRPPRC KRT78 PHB2 HSPA9 S100A7 TUBB4B FUS RBM25 KRT14 ACTN1 S100A9 TGM3 HBA1 SERPINB3 H4C1 DSG1 SF3B1 PRDX2 RFC3 LGALS7 PBDC1 SLC25A3 FLG HSPA8 HSPA1A KRT77 EWSR1 RFC4 AP2B1 TUBA1A PCBP1 GSTP1 PRPS1 STRAP AZGP1 OLA1 HADHB LCN1 HNRNPK KRT2 S100A8 CTRL HSP90B1 PKM KPRP CLTA VPS35 LANCL1 PRDX1 EIF2S3 ANXA1 CAPZA1 KRT17 VDAC1 MDN1 G3BP1 AHSG PSMA7 KRT5 MAP1B DNAJB11 NPM1 ANXA5 HSPB1 LYZ A2ML1 ALDOA PBRM1 CALML5 NDUFS3 CLTC PABPC1 RPS3 RPL7 PCBP2 EIF3L MDH2 DSC1 CAT EBNA1BP2 TGM1 ENO1 RPL19 EIF6 LRRC59 THOC6 FRG1 RPL22 EEF1B2 CASP12 PSMA6 EIF3I KRT10 GGCT CPA4 LMNA BUB3 FBL ANXA4 HSPA5 GAPDH KRT16 LDHB P4HB SPTBN1 ATP5F1C FLG2 DAP3 AP2A1 GTF2H3 NACA HBB HSP90AA1 RPS4X SBSN PHB1 EEF2 PCNA TUBB MTDH QPCTL LCN2 DDX47 JUP NUCLEOLIN TRIM21 TPM1 TUBA1B RPS9 HNRNPD ATP5F1A KRT6B EIF2S2 ACTL6A SPTAN1 CTSD ABCF1 EEF1D HRNR TIMM50 H3-3B CDK1 DSP RFC5 RACK1 CAPRIN1 CSTA GNB1 CKAP4 DCD CTSB EIF5B KRT6A MARCKS SSR1 RPSA AIMP1 WDR82 TPI1 SERPINB12 RUVBL2 LTF POLDIP2 ANXA2 UBC ATP5F1B YWHAE DNAJC9 PYCR2 PSMB4 PKP1 CASP14 SF3B3 PSMA5 H1-2 FABP5 CALML3 JCHAIN KRT3 RPS3A NFXL1 TXN SFN KRT1 EEF1G YWHAQ DDB1 SFPQ ARG1
Column: 13062_2022_331_MOESM12_ESM.csv--LC_MS
Caption: Additional file 12. Supplementary information_2: All targets identified by databases and LC-MS

Paper: PMC9277853
